Paper: PMC2661876
Gene lists read by software from the paper's tables and supplementary files (Rummagene). Names were converted to human gene symbols, whatever the organism studied; row order is not kept.

Column: 1740-3391-7-2-S3.xls-Sheet1-Additional_file_3_-_SNPs_associated_with_unipolar_depression
Caption: were genotyped for 61 SNPs which proved sufficiently heterozygous and one repeat region in PER**3**  Additional file 3SNPs associated with unipolar depression. 62 polymorphisms tested for association with recurrent unipolar depression are listed, with SNPs nominally significant highlighted in yellow  Click here for file
Genes (17): BHLHE40, BMAL1, CLOCK, CSNK1D, CSNK1E, GNB3, GSK3B, NPAS2, NR1D1, PER1, PER2, PER3, PPARGC1A, PPARGC1B, TEF, THRA, TIMELESS

Column: 1740-3391-7-2-S2.xls-Sheet1-Additional_file_2_-_SNPs_of_bipolar_participants_associated_with_the_BALM
Caption: available, 30 yielded acceptable genotypes which were sufficiently polymorphic for analysis [see Additional file **2**]  Additional file 2SNPs of bipolar participants associated with the BALM. 30 SNPs tested for association with the BALM morningness-eveningness scale are listed, with the SNPs significant after control for multiple comparisons highlighted in green  Click here for file
Genes (18): BMAL1, CLOCK, CSNK1E, EMP1, EMP2, FMR1, GSK3B, HP, MAF, NR1D1, PER1, PER2, PER3, PPARGC1A, PPARGC1B, SOAT1, TEF, THRA

Column: 1740-3391-7-2.nxml--Gene
Caption: Of approximately 260 SNPs assayed in the SNPlex pools or by gel electrophoresis, 2**1**  Polymorphisms associated with bipolar disorderNPAS2PER2CLOCKPPARGC1BPER1THRANR1D1CSNK1D
Genes (8): CLOCK, CSNK1D, NPAS2, NR1D1, PER1, PER2, PPARGC1B, THRA

Column: 1740-3391-7-2-S1.xls-Sheet1-Additional_file_1_-_SNPs_associated_with_transmission_of_bipolar_disorder
Caption: Foster City, California. Technically satisfactory genotypes with sufficient heterozygosity for analysis were obtained for **1**  Additional file 1SNPs associated with transmission of bipolar disorder. 198 polymorphisms entered into TDT tests for association with bipolar disorder are listed. SNPs nominally significant are highlighted in yellow and the SNP significant after control for multiple comparisons is highlighted in green  Click here for file
Genes (33): AANAT, BHLHE40, BHLHE41, BMAL1, BMAL2, CA11, CLOCK, CRY2, CSNK1D, CSNK1E, DBP, FMR1, GSK3A, GSK3B, HLF, MTNR1A, MTNR1B, NFIL3, NPAS2, NR1D1, NR1I2, OPN4, PER1, PER2, PER3, PPARGC1A, PPARGC1B, PROK2, RHBDF2, TEF, THRA, TIMELESS, VIPR2
